Paper: PMC4427554
Source: Rummagene, which extracts columns of genes from supplementary tables. Genes are given as human symbols even where the study used another organism, and not in the table's order.

Column: NIHMS629510-supplement-1.docx-2-Gene
Caption: For More detailed information, please refer to **Supplementary Methods**
Genes (40): ABCC3 ACOT2 AFAP1L2 ANKLE1 ARSD BBS4 BCLAF1 CD24 CD58 CDK11B CEP120 CLDN24 COL24A1 COL4A4 CRHR2 EML2 FAM178B IFNL1 KLC3 LHFPL7 MAP7D1 MUC6 MVD MYH13 NLRX1 NPHP1 OR4K15 OR8K1 PDE4A PIWIL2 PLCL2 PTH1R SH2B3 SREBF2 SUPT20HL2 TAS2R19 TMED3 TRIM42 VANGL1 VKORC1L1
